Paper: PMC3125268
Source: Rummagene, which extracts columns of genes from supplementary tables. Genes are given as human symbols even where the study used another organism, and not in the table's order.

Column: 1471-2164-12-305-S3.XLS-Gene_lists_for_selected_GO_term-Unnamed_1
Caption: in the small intestine. Results of investigated GO terms are listed in Additional file **3**  Additional file 3Gene ontology analysis. Gene ontology analysis to investigate the presents or absence of gene ontology terms in either or both tissues  Click here for file
Genes (32): GAD1, TRANK1, IL10, MME, IL17A, STRA8, MBL2, TREX2, CDKL5, KLKB1, TMPRSS15, PSMB11, IFNG, G6PC1, MAK, IL17F, ADAM32, COL2A1, RNF182, MMP20, HABP2, DNTT, FUT7, TTLL2, ST8SIA4, FCER1A, PLK5, MYLK3, GZMK, CLTRN, RPL39L, MEX3B

Column: 1471-2164-12-305-S3.XLS-Gene_lists_for_selected_GO_term-Unnamed_2
Genes (121): ADARB2, ROR2, BRSK1, GALNT9, MAP4K2, CUZD1, NFATC4, PHKA1, NUMBL, VSIG4, GZMM, FBXO24, CPA1, SRRM4, ADAM22, DYRK1B, TMPRSS12, DCLK2, HOXD13, TGM3, ATP23, ALPK2, TTC9, NFE2L3, MAPK15, INHA, NTRK2, CARTPT, PCSK1N, CAPN11, SPEG, TTLL11, ADAMTS7, PLA2G1B, ART5, MAP6D1, LYZL4, ASPHD2, CPA2, TTLL6, KLK14, LTK, CTRB1, MST1, CELA2A, HAP1, APC2, GRK3, CSTA, BMPR1B, WNT4, PRKG1, TCEA2, GRIK2, HNRNPUL1, RPS2, FGFR4, PRTN3, ITIH2, CREB5, FKBP1B, TRIM9, ACR, CTRC, MLF1, CPA6, ST6GALNAC5, ADAM18, ADAM23, SOX5, AMHR2, PTPRT, IVL, APOC1, CEL, DUSP26, MMP28, NEK11, TTLL13, ADAMTS18, MUTYH, PRSS22, NRIP2, CDKL1, CELA3B, EPHB6, RIMKLA, FOSL1, PRSS2, CHI3L1, RPL3L, KLK10, TGFB1, SHH, CPB2, ABO, DPP6, AGBL2, TPSB2, KLK7, TRIM29, NGF, CHRNA4, PRSS3, MAPK8IP1, RPL10, TTLL9, NNAT, DNASE1L2, ST8SIA5, PDE6G, CNMD, MYO3A, RPL12, DYRK4, CWH43, ADAMTS14, DRD3, C9, HTRA4, CASP14

Column: 1471-2164-12-305-S3.XLS-Gene_lists_for_selected_GO_term-Unnamed_5
Genes (20): SLC4A5, SLC5A11, LTF, SLC38A8, SLC13A5, PKD1L2, KCNMB2, ATP7B, TRPC7, TRPC5, ASIC2, KCNK13, MELTF, SLC4A10, SLC30A2, SLC34A3, SLC26A5, ASIC5, GABRA1, CHRNB3

Column: 1471-2164-12-305-S3.XLS-Gene_lists_for_selected_GO_term-Unnamed_6
Genes (67): GRIN3A, KCNRG, SCNN1B, GRID1, SLC34A1, KCTD4, SLC26A4, CACNA1C, KCNQ2, KCNIP1, ABCC8, PKDREJ, TRPV6, CNGA4, SLC9A5, CHRNA5, KCNN2, ANO8, JPH4, GRIK3, SCN1B, KCNH3, KCNT2, GRIN1, TRPV1, GABRD, SLC22A8, FKBP1B, ANO2, CACNA2D2, GRIK5, KCNA4, SLC9A7, NALCN, BEST2, TRPM3, KCNB2, GABRE, KCND1, SLC9B2, SLC24A1, CYP27B1, KCNS1, ATP6V0A4, KCNH6, FXYD4, CHRNA4, CACNA2D4, KCNAB3, SLC12A5, KCNE2, ATP12A, GRIK2, ANO4, GRIK1, SLN, SCNN1G, SLC17A2, ATP6V1E2, FTMT, SLC9B1, KCNK7, CATSPER4, FXYD7, SLC13A3, CACNA1B, GABRG2

Column: 1471-2164-12-305-S3.XLS-Gene_lists_for_selected_GO_term-Unnamed_9
Genes (19): IL17A, CXCR2, IFNG, SH2D1A, NOX4, LEAP2, TAC1, KLKB1, CLEC1B, NLRP3, CCR3, LALBA, IL10, LTF, ADORA2A, NEUROD2, MBL2, DEFB1, IL17F

Column: 1471-2164-12-305-S3.XLS-Gene_lists_for_selected_GO_term-Unnamed_10
Genes (16): AGER, NGF, TGFB1, BMPR1B, VSIG4, C9, NFATC4, A2M, FOSL1, FPR2, GRIK2, IL12A, ANKRD1, SIGLEC1, CRISP3, CLEC4D

Column: 1471-2164-12-305-S3.XLS-Gene_lists_for_selected_GO_term-Unnamed_13
Genes (15): PGR, CXCL5, IL17A, GAD1, ASIC2, MME, LALBA, WNT3A, CHRNB3, IL10, TAC1, WNT6, GRM8, ADORA2A, SH2D1A

Column: 1471-2164-12-305-S3.XLS-Gene_lists_for_selected_GO_term-Unnamed_14
Genes (41): INHA, SYN1, WNT9A, SCN1B, SLC12A5, SHH, FGF12, KCNIP1, CACNA1B, GRIK5, POMC, GAD2, EFNA3, OPRK1, SLC6A2, GRIK2, WNT4, EFNB3, HTR1D, CARTPT, AMPH, CHAT, GRAP2, HTR7, HOXD11, HOXA11, GJC2, KCNQ2, GABRD, CPLX1, SSTR2, CHRNA5, OMP, PDYN, GUCA1B, GRIK1, DRD3, STC2, CHRNA4, NPFF, PCDHB2

Column: 1471-2164-12-305-S3.XLS-Gene_lists_for_selected_GO_term-Unnamed_18
Genes (30): HOXA6, WNT9A, MSX2, TMIE, HOXB2, HOXD13, HOXD11, ROR2, HOXA11, HOXA1, TBX15, HOXD9, HOXD10, HOXD12, HOXA2, HOXD3, HOXA13, HOXB6, JAG2, CHRD, DLX2, DKK1, FGF8, USH1G, RARG, SHH, MYO15A, WNT8B, HOXA10, SIX2

Column: 1471-2164-12-305-S3.XLS-Gene_lists_for_selected_GO_term-Unnamed_21
Genes (6): ASIC2, GAD1, GRM8, CHRNB3, TAC1, ADORA2A

Column: 1471-2164-12-305-S3.XLS-Gene_lists_for_selected_GO_term-Unnamed_22
Genes (26): HTR1D, CACNA1B, SLC12A5, KCNQ2, HTR7, GRIK1, GAD2, DRD3, KCNIP1, CPLX1, PCDHB2, GRIK2, NPFF, SCN1B, SYN1, OMP, GRIK5, CHRNA5, PDYN, AMPH, CARTPT, OPRK1, CHRNA4, GABRD, CHAT, SLC6A2
